Gene lists read by software from the paper's tables and supplementary files (Rummagene). Names were converted to human gene symbols, whatever the organism studied; row order is not kept.

Genes (29): MYC, FGFR3, FGFR4, EGFR, JAK1, FGFR1, ERBB2, DDR2, NRAS, MTOR, CDK4, PDGFRB, ERBB3, KRAS, CDK6, HRAS, ALK, RET, APC, IDH1, MYCN, CCND1, KIT, ESR1, PIK3CA, NF1, AR, DCUN1D1, BRAF
Column: 12672_2025_Article_1960.nxml-Table_2-Unnamed_0; 12672_2025_Article_1960.nxml-Table_4-Unnamed_0

Genes (9): NRAS, PIK3CA, ALK, KIT, PDGFRB, CDK4, EGFR, FGFR4, KRAS
Column: 12672_2025_Article_1960.nxml-Table_3-Unnamed_0

Genes (10): ALK, IDH1, ESR1, FGFR1, KRAS, PIK3CA, ERBB2, NRAS, APC, KIT
Column: 12672_2025_Article_1960.nxml-Table_5-Genes_detected

Paper: PMC11885200
